Gene lists read by software from the paper's tables and supplementary files (Rummagene). Names were converted to human gene symbols, whatever the organism studied; row order is not kept.

Genes (10): CDK2, CRP, CTSV, F10, GATM, HSP90AA1, MMP3, PLG, PPIA, TTR
Column: fphar-14-1173110.nxml--Sample
Caption: at least 0.5 being selected for further analysis. The top ten are presented in **Table 1**  Top ten pharmacophore candidates identified by PharmMapperCTSVGATMF10TTRCDK2PLGPPIAHSP90AA1MMP3CRP

Paper: PMC10165119
